Paper: PMC9697017
Gene lists read by software from the paper's tables and supplementary files (Rummagene). Names were converted to human gene symbols, whatever the organism studied; row order is not kept.

Column: ijms-23-14281.pdf-3-Gene
Genes (5): ATP2A1 CRAT GAPDH HSP90AA1 NOS1
